Source: Rummagene, which extracts columns of genes from supplementary tables. Genes are given as human symbols even where the study used another organism, and not in the table's order.

Genes (1100): AASS ABCA1 ABCA13 ABCC4 ABCC8 ABCG1 ABHD3 ABHD5 ABLIM3 ABTB3 ACAD9 ACE ACKR3 ACKR4 ACOT11 ACSL5 ACSS3 ACTA2 ACTG2 ACTN1 ACY1 ADA ADAD1 ADAM12 ADAMTS19 ADAMTSL1 ADGRB3 ADGRG3 ADGRL3 ADGRV1 ADH1C AFAP1 AFAP1L1 AK9 AKAP5 AKIP1 ALCAM ALDH1A3 ALDOB ALPL AMH AMIGO2 ANGPT2 ANGPTL2 ANGPTL6 ANK2 ANKLE1 ANLN ANO6 ANTXRL AOC3 APBA2 APLP2 APOF APOH AQP3 ARC ARHGAP11A ARHGAP15 ARHGAP19 ARHGAP20 ARHGAP45 ARHGAP8 ARHGDIB ARHGEF39 ARHGEF4 ARHGEF9 ARID5B ARNT2 ARSI ART4 ARX ASAH2 ASAP3 ASB6 ASB9 ASPM ASPNAT ASTN2 ATAD2 ATOH1 ATP11A ATP2B2 ATP6V1C2 ATR AURKA B3GALT5 B3GAT2 BARD1 BCL2A1 BCL2L1 BCL6 BCO2 BDKRB1 BEAN1 BFSP1 BHLHE22 BHMT BIRC5 BLM BLVRA BMP10 BMP3 BNC2 BOK BORA BRCA1 BTBD17 BTBD3 BTBD6 BTD BTG2 BUB1 BUB1B C1QTNF12 C1QTNF2 C1QTNF7 CA10 CA6 CA9 CACNA1B CADM1 CADPS CADPS2 CALCR CALD1 CALHM3 CAMK4 CAPSL CARHSP1 CAST CASTOR2 CCDC141 CCDC146 CCDC15 CCDC28B CCDC85C CCDC88C CCL20 CCN1 CCNA2 CCNB2 CCNB3 CCNF CCSAP CD151 CD180 CD300A CD44 CDC20 CDC45 CDC7 CDCA2 CDCA3 CDCA7 CDCA7L CDH1 CDH11 CDH20 CDH5 CDHR1 CDK1 CDK2 CDKL5 CDKN2B CDKN2C CDKN3 CDO1 CDT1 CEBPA CEMIP CEMIP2 CENPA CENPC CENPE CENPF CENPH CENPI CENPK CENPL CENPN CENPP CENPQ CENPT CENPU CENPW CEP112 CEP135 CEP350 CEP55 CERS1 CFD CFI CGREF1 CHAF1B CHCHD10 CHEK1 CHGB CHN2 CHRM2 CHRM3 CHST2 CHSY3 CHTF8 CIP2A CIT CITED4 CKAP2 CKMT1A CLDN10 CLIP2 CLIP4 CLK3 CLMP CLSPN CLXN CMBL CMKLR2 CMTM8 CNTLN CNTN1 CNTN6 COL11A1 COL19A1 COL1A1 COL23A1 COL24A1 COL2A1 COL3A1 COL4A1 COL4A2 COL6A3 COL8A1 COLEC10 CORO2A CORO2B COTL1 CPA2 CPAP CPNE4 CRB2 CRHR2 CRYM CSMD3 CSPG5 CSRP2 CTNNAL1 CTSS CTTNBP2NL CWH43 CYP17A1 CYP21A2 CYP24A1 CYP2C8 CYP4V2 CYTL1 DACH1 DACT1 DACT2 DBN1 DCAF12 DCAF5 DCBLD1 DCDC2 DCN DCTD DCUN1D4 DDX43 DEPDC1 DEPDC1B DERL3 DGKG DGUOK DHFR DHRS11 DIAPH3 DIO3 DIRAS2 DLC1 DLGAP2 DLGAP5 DLL1 DMGDH DMRT2 DNA2 DNAAF4 DNAH7 DNAJB4 DNASE1L3 DNASE2B DNM3 DOK7 DPYS DRD1 DSC2 DSCC1 DTL DTNA DUSP26 DUSP4 DUT DYNLT3 E2F2 E2F7 E2F8 ECE2 ECT2 EDIL3 EDN1 EDN2 EDNRB EFEMP1 EGFL7 EGR2 ELMO1 EMCN EMILIN2 EML4 ENTPD8 EPB41L4B EPHA3 ERCC6L ERI2 ERP27 ESPL1 ESRRB ESYT3 ETS1 ETV1 EVA1C EVI2B EXD3 EXO1 EYA2 F2R F2RL2 F3 FABP7 FAH FAM107A FAM167A FAM167B FAM181B FAM185A FAM78A FAM8A1 FANCB FANCC FANCE FANCF FANCI FAS FAT3 FBLN1 FBLN2 FBLN5 FBXL2 FBXO32 FBXO39 FBXO43 FBXO5 FEN1 FGF16 FGF4 FGFR3 FGL1 FGL2 FHL2 FILIP1 FLRT3 FLT1 FMN1 FOXL2 FOXM1 FOXN1 FPGS FREM2 FRMD1 FRY FSTL4 FUT5 FXYD6 FYB1 FZD2 G2E3 GAB3 GABRA1 GABRA2 GABRA5 GABRB2 GABRD GABRG3 GAL GAL3ST4 GAS2L3 GAS6 GATA3 GATA4 GATM GCNA GDA GDF9 GDPD4 GDPD5 GEM GEN1 GFI1B GFPT2 GGT1 GGT5 GHRL GHSR GINS1 GINS2 GIPC2 GJB1 GKN2 GLI2 GLT8D2 GLUL GMNN GPC1 GPR135 GPR153 GPR50 GPRC5B GPT2 GPX3 GREB1 GREM1 GREM2 GRIA1 GRIA4 GRID2IP GRIN2A GSAP GSE1 GSTA3 GSTT1 GTF2A1L GTSE1 GUCY1A1 GUCY1B1 GUCY2C H2BC17 H6PD HAS2 HASPIN HAUS1 HAUS6 HBEGF HCCS HDAC9 HELLS HEMGN HEPHL1 HESX1 HHEX HHIPL2 HJURP HMBOX1 HMBS HMGB2 HMMR HNMT HORMAD2 HPGDS HS3ST1 HS3ST5 HSD17B1 HSPA2 HSPA4 HTR1B HTR1E HTR1F HTR2A HTR4 HTRA3 HVCN1 HYLS1 ID1 ID4 IER5L IFI27L2 IGDCC4 IGF2BP1 IGFBP1 IGFBP7 IGSF11 IGSF5 IGSF9B IHH IHO1 IL13RA2 IL17RD IL1RAPL2 IL31RA IL34 IL7R INCENP INHBA INHBB INKA1 INSM1 IQSEC1 IRAG1 IRX4 IRX5 ISYNA1 ITGA1 ITGA11 ITGA2 ITGA4 ITGA9 ITGB3BP ITGB5 ITIH5 ITK ITSN2 JUN JUND KAT6B KATNA1 KCNA6 KCNAB1 KCND2 KCNE4 KCNG3 KCNH4 KCNH5 KCNJ12 KCNJ2 KCNJ9 KCNK5 KCNMB1 KCNMB4 KCNQ1 KCTD8 KHK KIAA0513 KIF11 KIF14 KIF18A KIF18B KIF20A KIF23 KIF24 KIF25 KIF26A KIF26B KIF2C KIF4A KIFC1 KITLG KLF15 KLF2 KLF4 KLF7 KLHDC8B KNL1 KPNA2 KRT15 KRT19 KRT23 KRT8 LACC1 LAMA2 LAMB1 LAMC3 LARGE2 LARP1B LATS1 LBH LBR LFNG LGMN LHX1 LIF LIG1 LIPG LIPI LIX1 LMNB2 LMO1 LMO4 LONRF3 LOXL2 LPAR6 LPP LRCH3 LRP11 LRP8 LRRC17 LRRC75A LRRC8C LRRN3 LRRTM2 LSP1 LTO1 LURAP1L LYN LYPD6 LYPD6B LZTS1 MAB21L1 MAD2L1 MAD2L1BP MAF MAGI3 MAL2 MAMDC2 MAMLD1 MANSC1 MAP3K7CL MAP3K8 MAPK12 MAPK9 MASTL MC5R MCF2L MCM10 MCM2 MCM3 MCM4 MCM5 MCM6 MCOLN2 MCOLN3 MDFIC MDH1B MEGF11 MELK MEOX2 MEP1B MET METTL5 MFSD12 MGARP MGME1 MGP MIF MKI67 MMD2 MMP1 MMP10 MMP13 MMP16 MMP9 MMS22L MOGAT2 MORN3 MRAS MSX1 MTBP MTFR2 MTM1 MTNR1B MUSK MXD3 MXD4 MXRA7 MXRA8 MYBL1 MYCN MYH11 MYL10 MYL2 MYLIP MYLK MYO16 MYO7A MYO7B MYOC MYOD1 MYORG NABP1 NAT8 NAV2 NAV3 NCALD NCAPD2 NCAPD3 NCAPG NCAPH NDC80 NDNF NDRG4 NDST3 NEIL3 NEK2 NEK6 NEO1 NETO2 NFAM1 NFE2L1 NFIA NIBAN1 NIPA1 NKD1 NKX6-1 NLGN3 NOXA1 NPNT NPR3 NPY1R NR0B1 NR5A2 NRARP NRG1 NRSN2 NRXN3 NSG1 NSUN3 NTNG1 NUF2 NUP160 NUP43 NUSAP1 NXNL2 NXPH4 OLFM1 OLFML2B ONECUT3 OPCML ORC1 OSTN PAPSS2 PARPBP PASK PATJ PAWR PBK PCDH18 PCDH7 PCDHA12 PCK1 PCSK5 PDC PDCD2L PDE7B PDGFA PDGFC PDK4 PDLIM1 PDLIM3 PDZD2 PGAP6 PGR PHACTR2 PHACTR3 PHF19 PHKA2 PHOSPHO1 PIEZO2 PIF1 PIK3AP1 PIMREG PITPNM3 PITRM1 PITX1 PKN3 PKP3 PLA2G4A PLA2G4E PLAT PLAU PLCXD3 PLD5 PLEKHA6 PLEKHG4 PLEKHS1 PLK1 PLK2 PLK4 PLPP1 PLPP4 PLPPR1 PLPPR3 PLS1 PLSCR1 PLVAP PLXNA2 PLXNA4 PMEPA1 PODN PODXL PODXL2 POLE POLN POLQ POSTN PPARA PPARGC1B PPP1CC PPP4R4 PRC1 PRDM1 PRDM5 PRELP PRICKLE2 PRIM2 PRKAB2 PRKCI PROK2 PROS1 PROX2 PRRT3 PSRC1 PTCH1 PTGER4 PTGFR PTGS2 PTPRB PTPRR PTTG1 PTTG1IP PTX3 PUS10 PYGO2 RAB31 RAB36 RAB3B RAB42 RAB9B RACGAP1 RAD18 RAD51 RAD52 RAD54L RAI14 RANBP3L RAP1GAP RAPH1 RARRES1 RASEF RASGRF1 RASGRF2 RASL11B RASSF10 RASSF2 RASSF7 RASSF9 RBL1 RBM24 RBP7 RD3 RDH10 RECK REL RELL2 RFC2 RFC3 RFESD RFWD3 RFX3 RGS10 RGS11 RGS16 RGS20 RGS22 RGS3 RGS6 RGS7BP RHNO1 RHOB RHOBTB1 RHOBTB3 RHOU RIN3 RIPK3 RND2 RNF128 RNF144A RNF223 ROS1 RPH3A RRM1 RRM2 RSPO3 RTN4RL2 RTTN RUMY1 RUNDC3B SACK1D SAMD12 SAMD14 SAPCD2 SASS6 SATB1 SAXO6 SBK2 SCARA3 SCARB2 SCEL SCIN SCN1A SCN3A SCN9A SCNN1B SCRN1 SCUBE1 SDK2 SDR16C5 SEC23IP SEMA3C SEMA3D SEMA3E SEMA5B SEMA6D SERPINA10 SERPIND1 SFR1 SH3BGR SH3BGRL SH3BP2 SH3GL3 SHANK2 SHC4 SHCBP1 SHE SHISA2 SHISA3 SHISAL1 SIPA1L2 SIX1 SKA3 SKP2 SLAIN1 SLBP SLC12A8 SLC16A12 SLC16A6 SLC1A6 SLC1A7 SLC24A2 SLC25A13 SLC25A48 SLC26A3 SLC26A6 SLC2A3 SLC34A2 SLC35F3 SLC35F4 SLC37A1 SLC37A2 SLC40A1 SLC47A1 SLC49A3 SLC4A9 SLC51B SLC6A14 SLC6A2 SLC7A14 SLCO4A1 SLIT2 SLITRK4 SLITRK5 SLX4IP SMAD2 SMC2 SMC4 SMYD1 SNTB1 SNX16 SOCS1 SORCS1 SORL1 SOX6 SOX8 SPAG5 SPART SPATA13 SPATA17 SPC24 SPC25 SPDL1 SPEF2 SPIRE2 SPRY2 SPSB4 SSTR5 ST3GAL1 ST3GAL6 STAMBPL1 STARD4 STC1 STC2 STIL STK32B STK35 STMN4 STON2 STRADB STS SULT1E1 SVOPL SYCP3 SYNE3 SYNPR SYT12 SYTL2 TAFA2 TAGLN TCF20 TCF21 TDRD7 TEC TERF1 TESC TEX2 TFPI TGFBI THBS1 THBS2 THRB TICRR TIPE1 TIPE3 TK1 TLCD3A TLE1 TLL1 TM6SF1 TMC7 TMEM121 TMEM132B TMEM140 TMEM196 TMEM198 TMEM200B TMEM72 TMEM74 TMEM86A TMOD1 TMPO TMPRSS11D TMSB4X TNFAIP6 TNFAIP8 TNFRSF11B TNIP3 TNNT2 TOP2A TP53INP1 TPX2 TRAIP TRH TRIL TRIM24 TRIP13 TRIT1 TRPC6 TRPM3 TSHR TTF2 TTK TTLL1 TTR TWIST1 TYMS TYRP1 UBAP1L UBE2C UBE2T UBE3D UCHL1 UNC119B UPP1 USP13 USP6NL VASH2 VAT1 VEGFD VGLL3 VPS37D VRTN VSIG1 VSTM5 VTN VWCE VWF WASF1 WASF3 WDHD1 WDR31 WDR76 WIPF1 WNT2 WNT5A WNT5B WNT6 YIPF1 ZAR1L ZCCHC10 ZNF143 ZNF367 ZNF469 ZNRF2 ZRANB3 ZSWIM6
Column: pone.0234795.s004.xlsx-poGC_DEGs-gene_name
Caption: the DEGs revealed in the GO and KEGG enrichment analyses are listed in the **S1 File**  (XLSX)  Click here for additional data file

Genes (631): A2M A2ML1 ABCA1 ABCG1 ABHD3 ABTB3 ACBD7 ACE ACKR4 ACOT11 ACTA2 ACTG2 ADAM12 ADAM33 ADAMTS12 ADAMTS8 ADAMTSL1 ADAMTSL2 ADAMTSL3 ADCY2 ADGRD1 AFAP1L2 AGBL5 AGTPBP1 AHNAK2 AKAP9 ALCAM ALDH1A3 ALPL ALS2CL ANGPTL2 ANGPTL6 ANK1 ANK2 ANKRD12 ANKRD31 ANKRD9 ANKS1B ANO4 AOAH AOC3 APLP2 APOC3 AQP3 ARHGAP20 ARHGAP36 ARHGEF26 ARHGEF4 ART4 ASB7 ASIC1 ASTN2 ATP2B2 ATXN3 B3GALT5 B3GAT1 B3GNT4 B3GNT7 B4GALNT3 BBX BCHE BCO1 BEAN1 BFSP1 BHMT BLVRA BMP3 BMP5 BMPR2 BOD1L1 BPTF BRINP1 BRSK2 BTD BTG2 C1QTNF12 C1R C1S C7 CA2 CALCR CAMK1D CBX7 CCDC149 CCDC59 CCDC80 CCDC85A CCDC85C CCDC88A CCDC92 CCDC97 CCL4 CCN1 CCNY CD1C CD244 CD274 CD44 CDH1 CDH11 CDH5 CDKL1 CENPF CEP250 CEP290 CEP83 CERS1 CFD CH25H CHCHD10 CHRNA7 CHRNA9 CHST2 CHSY3 CIDEC CKMT1A CKS1B CLCN4 CLDN1 CLDN5 CLIP4 CLMN CLSTN3 CLXN CMIP CMPK2 CNDP1 CNN2 CNNM1 CNNM2 CNTNAP2 CNTRL COL23A1 COL2A1 COL6A3 COL8A1 COL9A2 CORIN CORO2A CORO2B COX7A2 CPNE4 CPNE9 CPXM2 CRB1 CRISPLD2 CRYM CSRP2 CTHRC1 CTTNBP2NL CWH43 CYP26B1 CYP2C8 CYP2R1 DACT2 DAPK3 DBN1 DCP2 DENND1B DENND4A DENND4C DHRS11 DIRAS2 DMAP1 DMGDH DMRT2 DMTN DMXL2 DNAH10 DNM3 DOK7 DPH1 E2F8 ECE2 EFEMP1 EGFL7 ELMOD1 EML4 ENG ENPP6 EPHA1 EPN3 EPPK1 ESM1 ESYT3 EVA1B EVA1C EVI2B EXD3 EYA2 FABP1 FABP7 FAM107A FAM107B FAM13A FAM171A1 FAM181B FAM43A FAM78A FAS FBLN1 FBLN5 FBN2 FBXO2 FDX2 FGD5 FGF12 FGF16 FGF9 FGFR3 FGFR4 FGL2 FHL1 FHL3 FIBCD1 FJX1 FKBP1A FLRT3 FLT1 FOLR1 FOXC1 FPGS FRAS1 FREM1 FREM3 FRMD1 FRMD3 FTL FYB1 FZD2 GABRA1 GABRG1 GABRR2 GADD45B GALNT10 GALNT7 GALNTL6 GAN GAS2L2 GAS6 GAS7 GATA4 GFI1B GFPT2 GGT1 GGT5 GHR GK GKN2 GLIPR2 GLRX GOLGA4 GP1BB GPR153 GPR21 GPR50 GPR63 GPR85 GPRC5C GRIK1 GRIN3B GRM7 GSTT1 HCN2 HECW1 HERC1 HHIPL2 HLX HMBOX1 HMGCLL1 HOMER1 HOMER2 HOXA6 HOXA9 HPCAL1 HPGD HPGDS HPRT1 HSD17B1 HSPA2 HTR1E HTR2A HTRA1 ICOSLG ID3 IER5L IFI27L2 IFIT5 IGFBP2 IGFBP5 IGSF11 IL12RB2 IL13RA2 IL31RA IL34 IMPA2 IPMK IRF1 ITGA11 ITGA2 ITGB5 ITSN2 KAZALD1 KCNE4 KCNJ11 KCNJ9 KCNK1 KCNK5 KHK KIF21A KIF25 KLF5 KLHDC8B KRT14 KRT15 KRT19 LAMA3 LAMC3 LFNG LIFR LINGO1 LNPEP LPCAT3 LPP LRAT LRFN5 LRP11 LRRC10 LRRN4 LSP1 LTBP2 LYPD1 LYPD6B MAOA MAP2 MAP3K7CL MAP3K8 MAP4K4 MAPK9 MAPKAPK2 MAST4 MASTL MDGA2 MDK MED12L MED30 MEF2D METRNL METTL27 MFSD12 MGARP MGAT3 MGAT4A MGP MIF MMP1 MMP10 MMP13 MMP7 MOCOS MPL MSX1 MTFR1L MTUS1 MTUS2 MXRA8 MYH7 MYO15A MYOD1 MYORG NALCN NANOS1 NBL1 NCOA1 NCOA2 NDEL1 NDNF NEMP2 NFYA NOP14 NPR2 NPR3 NR0B1 NR2F2 NR5A2 NRG4 NSG1 NT5C1B NTNG1 NUAK2 NUBP1 NUDCD1 NXPH4 NYAP2 OASL OGFOD1 OLFM1 OLFML2B ONECUT3 OPCML OPRK1 OSBPL3 OSMR OTOG P2RX6 P3H2 PAK5 PALS1 PAMR1 PATJ PCDH7 PCK1 PCLO PCNT PDE7B PDE8A PDK2 PDLIM5 PDPN PDZD8 PDZRN3 PGBD5 PHEX PHF21A PHOSPHO1 PIM1 PIM3 PLA2G4A PLA2R1 PLAU PLCL1 PLCXD3 PLK2 PLPP1 PLPP3 PLXDC2 PMEPA1 PODN PPEF1 PPIF PPIL2 PPP1R14C PROS1 PROSER2 PRPS2 PRR5L PRRT3 PRSS23 PSIP1 PTAFR PTBP3 PTCH2 PTEN PTPRB PTTG1IP PTX3 RAB11FIP4 RAB3C RABGGTB RAC2 RALGPS2 RARRES1 RASD1 RASEF RASGEF1C RASSF5 RBM38 RBM47 RCSD1 RDH12 RDX REL RELN RFESD RFK RGMB RGS20 RGS3 RHOBTB3 RLN1 RNF152 RNF2 RPH3A RPL13 RRBP1 RSAD2 RUSC2 SACS SALL1 SAMD12 SAMD13 SCAF11 SCARA3 SCARF2 SCIN SCPEP1 SEMA3B SEMA3D SEMA6D SERPINF1 SFRP4 SH3RF3 SHB SHC2 SHC4 SIK1 SIRPA SLC15A1 SLC16A12 SLC1A1 SLC1A6 SLC20A2 SLC22A23 SLC24A2 SLC25A13 SLC26A3 SLC2A3 SLC35B1 SLC35F3 SLC37A1 SLC37A2 SLC39A1 SLC45A4 SLC4A7 SLC5A8 SLC7A14 SLCO3A1 SLCO4A1 SLITRK4 SLITRK5 SMAD4 SMAD5 SMARCA2 SMDT1 SNAPC5 SNCB SNRK SORL1 SOWAHC SP5 SPART SPRY4 SSX2IP ST6GALNAC5 ST8SIA1 ST8SIA2 STK32A STMN4 STOM STRN STXBP5 SUSD1 SYK SYNE3 SYTL2 SYTL5 TAF6 TAGLN TANGO6 TAPBPL TBC1D12 TBC1D4 TCERG1L TCF21 TENM2 TENT5A TENT5D TEX2 TFPI TGFBR2 TGFBR3 THAP9 THBS1 TIE1 TIMP4 TMC7 TMEM132B TMEM198 TMEM200A TMEM200B TMEM35A TMEM72 TNFRSF6B TNFSF15 TNIK TNNI1 TNR TPM1 TRIL TRIM25 TRIP11 TRMT2A TRPV6 TSPAN2 TTLL1 TTR TYRP1 UCHL1 UNC5D UPP1 UPP2 VASH2 VAT1 VCAN VDAC3 VGLL3 VIL1 VIPR1 VSTM4 VTN VWA5B1 WDFY4 WDR6 WDR90 WFIKKN1 WNK2 WSCD1 XK YES1 ZAR1 ZBTB18 ZBTB34 ZBTB38 ZC3HC1 ZC4H2 ZNF319 ZNF469 ZNF568 ZNF703 ZPLD1 ZSWIM5
Column: pone.0234795.s004.xlsx-phGC_DEGs-gene_name
Caption: the DEGs revealed in the GO and KEGG enrichment analyses are listed in the **S1 File**  (XLSX)  Click here for additional data file

Genes (38): ABCA1 ACKR4 ARID5B ARSI ATP11A BHMT CCDC88C CCL4 CD44 CH25H CHN2 CMBL CORO2A DCP2 EDN1 FBXO32 GUCY2C IRF1 MAP3K8 NAV2 NUAK2 PALS1 PLCL1 PLEKHS1 PLSCR1 PROK2 PTGS2 RAB11FIP4 SHC4 SLBP SLC1A6 STC1 STC2 THBS1 TNFAIP6 TNFRSF6B WASF3 ZC3HC1
Column: pone.0234795.s005.xlsx-工作表1-Unnamed_2; pone.0234795.s005.xlsx-工作表1-Unnamed_6
Caption: both overexpression and knockdown of FOXL2. The details of those DEGs were listed in **S2 File**  (XLSX)  Click here for additional data file

Paper: PMC7347172
